Paper: PMC11848092
Source: Rummagene, which extracts columns of genes from supplementary tables. Genes are given as human symbols even where the study used another organism, and not in the table's order.

Column: main.nxml-Table_2-Unnamed_0; main.nxml-Table_8-Gene_Names
Genes (13): SDHB FBP1 PFKFB3 PDK4 ACOT13 CASP1 PCK1 CASP3 PC TALDO1 ADH1B IL18 IQGAP1

Column: main.nxml-Table_5-mRNA
Genes (6): CASP3 PFKFB3 PC PDK4 IQGAP1 SDHB

Column: main.nxml-Table_6-mRNA
Genes (6): PC ADH1B FBP1 IL18 PFKFB3 CASP3

Column: main.nxml-Table_7-mRNA
Genes (12): CASP3 ADH1B IQGAP1 ACOT13 PDK4 TALDO1 CASP1 PFKFB3 SDHB IL18 FBP1 PC

Column: main.nxml-Table_7-TF
Genes (45): HES2 SPI1 NR3C1 JUN BRD3 MYC SMC3 BCL3 ESRRA FOS RAD21 REST MAFK EP300 JUND ELF1 USF1 STAT3 YY1 AR USF2 EGR1 RELA SMARCA4 GATA6 SP1 FOSL2 RUNX1 FOXA1 CREB1 BHLHE40 HNF4A NRF1 FOXA2 CEBPA FOSL1 STAG1 POLR2A GABPA ERG ESR1 CTCF CEBPB MAX TEAD4
